Gene lists read by software from the paper's tables and supplementary files (Rummagene). Names were converted to human gene symbols, whatever the organism studied; row order is not kept.

Genes (14): EIF5A, ELAVL2, ELAVL3, ELAVL4, HNRNPA1, HNRNPC, HNRNPD, MBNL1, PTBP1, SRP19, SRSF1, TARDBP, YBX1, ZBP1
Column: main.nxml--Protein_ID
Caption: potential interacted pairs and further verified by Gene Ontology.50 As a result, shown in **Table 3**  Confirmed RNA-Protein Interactions with High Ranks in the Dataset of Homo sapiensEPB41CFTRDMPKCD40LGRN7SL1TNNT2MYCNID1CSF2ADRB1RNU6-1AGTR1VEGFAACTB

Genes (12): ACTB, ADRB1, AGTR1, CD40LG, CFTR, CSF2, DMPK, EPB41, ID1, MYCN, TNNT2, VEGFA
Column: main.nxml--RNA_ID

Paper: PMC5992449
